Paper: PMC9606239
Gene lists read by software from the paper's tables and supplementary files (Rummagene). Names were converted to human gene symbols, whatever the organism studied; row order is not kept.

Column: Table_1.xlsx-S2-Table_S2_Summary_of_10_recognized_cuproptosis-related_genes; Table_1.xlsx-S4-Table_S4_The_CRLs_in_OS
Caption: detailed clinical information of the OS cohort from the TARGET database is shown in **Table S1**  Click here for additional data file
Genes (10): PDHA1 PDHB MTF1 LIAS FDX1 DLD DLAT GLS LIPT1 CDKN2A

Column: Table_1.xlsx-S8-Table_S8_The_differentially_expressed_genes_between_the_low-_and_high-_risk_group
Caption: detailed clinical information of the OS cohort from the TARGET database is shown in **Table S1**  Click here for additional data file
Genes (246): UBE2L6 TNFSF10 SRGN IHH ANKRD10 PMAIP1 H2AC25 CIMIP2B RDX BAIAP2L2 JAG2 YAP1 C1QB SEMA3B S100A9 BAMBI AOC2 MRI1 IGF1R TAF1D CCL2 CD36 FGFBP2 COL11A2 HLA-DRB1 PHEX DDX39B PTCH1 TMEM123 OPN3 GORAB BMP2 TMSB15A DIRAS1 PAGE5 GOLGA8A VSIG4 CSPG4 HLA-DPB1 NOTUM HMGA1 TAGLN CPE FAM110D MEF2C COL9A3 GBP1 BMP6 CHST13 VEGFA ADGRD1 TAFA5 TCEA3 DLX1 PRKX GAL CD163 PANX3 MAGEA12 LRRC1 ANO5 F13A1 LDOC1 ENTPD3 MAB21L2 MMP13 ANGPT1 THEM5 PRRC2C LGR6 RUNX2 MSMO1 APOE EFS GNAI1 DLX4 CA3 IRX1 SLC36A2 PTPRZ1 TMTC2 LPL GYG2 TREM2 LOX SEMA5A COCH KDM5D S100A1 NDNF COL5A2 MLC1 TUSC3 MYC HLA-DRA DPYSL4 FGFR3 CORT TRAPPC1 NCR3LG1 SQLE ITGA10 ARGLU1 ISM1 RAD21 DLX2 APOL1 FKBP11 SLC38A5 MTSS1 CDKN1C KIF26A MUC1 SMPD3 VAMP5 CXADR TMEM65 KAZALD1 CCDC3 DHCR24 PTH1R CD82 DKK1 MFAP4 SYTL2 CPNE5 MAGEA6 IGF2BP2 KCNG1 INSC NUP210 SINHCAF C1QC COL24A1 FADS2 TPD52 LAMC3 GPR37 ACTG2 PLCB4 P4HA1 C1QA GALNT3 CTAG2 FCGR3A RHBDL2 LPAR3 CDCA7 TRIM58 ACTA2 MYO6 C1orf198 CTPS1 CHML MAGEA3 SCD PHOSPHO1 CGREF1 CCN4 ISG15 CD74 SATB2 CHRNA1 STAB1 LGALS1 SAMD11 CADM1 IGFBP4 TRIM17 PLAAT4 FDX1 CFD CD14 HILPDA SGMS2 DDX3Y DOK5 ANO1 FAT3 HLA-DQB1 CREBZF SRPK1 VCAM1 FAT1 ABCA3 GALNT14 CYFIP2 NUF2 PDK1 LGR4 FYRD1 PSIP1 CLGN SOST NECTIN1 NPW SLC8A3 MSC IRX5 LIFR RCOR2 FDPS SMAD6 TFRC DLX3 PCOLCE2 BMP8A IRX2 SP7 COL13A1 FXYD6 BTG3 BMP8B MXI1 CDH2 PDGFD ATAD2 RNASE1 CA2 GNG4 C2 CSAG1 SLC17A9 COL22A1 DDIT4L BNIP3 PREX1 FAM162A HK2 ALPL TUB LOXL4 SMAD9 GRAMD1B SLC26A7 RDH10 SLC7A1 APCDD1 IFITM5 EPCAM MAMDC2 SPNS2 TAC4 ARHGAP44 IBSP XPR1
